Paper: PMC4672902
Gene lists read by software from the paper's tables and supplementary files (Rummagene). Names were converted to human gene symbols, whatever the organism studied; row order is not kept.

Column: ppat.1005305.s010.xlsx-TableS3_txt-gene_name
Caption: in both the replicates using the 99.99% confidence level and were 0–5 nt apart (**S3 Table**)  SOX cut sites identified by our analysis.This table lists SOX cut sites identified in both replicates with confidence level of 99.99% or in one with confidence level 99.99% and in the second with confidence level 99.9%, and that were ≤ 5 nt apart in the two replicates. The table includes the chromosomal position of the cut site, the read count at the cut site in each replicate, the gene name and the confidence level setting used for the identification. It also indicates whether the cut site could be a transcriptional start site (TSS) and whether the cut site was used for the analyses in Figs 2 and 4 or to generate the PWM for analyses in Fig 6. Only cut sites identified in both replicates with confidence level 99.99% were used for the analyses shown in Figs 2 and 4.(XLSX)  Click here for additional data file
Genes (706): AARS2 ABCF2 ABITRAM ABL1 ACBD6 ADD2 ADD3 ADRM1 AFG3L2 AGO1 AHCYL1 AK1 AKIRIN2 ALG12 ANAPC13 ANKRD49 ANP32B AP1G1 AP2A2 AP2S1 AP3M1 APEX2 APPL1 ARF3 ARG2 ARHGAP11A ARHGEF37 ARID3A ARID3B ARL14EP ARL4D ARL6IP1 ARMC7 ASF1B ATF1 ATF4 ATF6 ATP5MG ATP5PO ATP6AP2 ATP6V0B ATP6V1G1 AURKAIP1 BAG4 BAIAP2L1 BARD1 BAZ1B BCAP31 BCL11A BEND7 BLOC1S4 BLTP3A BMP2 BORCS6 BRD3 BRD4 BRWD1 BSN BTAF1 BTG1 BUB3 C11orf24 C19orf53 C19orf73 C1orf50 C3orf38 C6orf62 C8orf33 CABLES2 CAMLG CASKIN2 CBL CBX4 CBX5 CBX6 CCDC127 CCDC8 CCDC82 CCDC85B CCNB2 CCNT1 CD63 CDC23 CDC42EP1 CDC42EP2 CDC5L CDC6 CDCA5 CDR2 CDR2L CDT1 CDX2 CEBPZ CELF1 CENPB CEP89 CERK CETN2 CHPF CHST10 CHSY1 CIAO1 CISD1 CISD3 CITED1 CKAP4 CKS2 CLN6 CLSPN CMTR1 COA3 COA7 COIL COMMD2 COX15 COX19 COX5B COX6B1 COX7C CPTP CRKL CSNK1G2 CSNK2A2 CTDSP1 CTPS1 CTXN1 CXADR CYB5D2 CYSTM1 CYTH3 DAD1 DCBLD1 DCP2 DCUN1D1 DDI2 DDX18 DDX21 DDX28 DDX39A DDX3X DDX51 DENND6A DENR DERL2 DHFR DLST DNAJB1 DNAJC30 DPYSL5 DRG1 DSCC1 DYNLL2 E2F1 EAF1 ECHS1 EEF1A1 EEF1E1 EEF2 EFHD2 EFNB2 EID2 EIF1AX EIF2B2 EIF2S2 EIF3F EIF3J EIF5B EME2 EN2 EPC1 ESD FABP5 FADD FAF2 FAM168B FAM229B FAM53B FAM53C FAM8A1 FARS2 FBRSL1 FBXL18 FBXO42 FEM1B FGF2 FIBP FIZ1 FKBPL FLAD1 FLT4 FNDC10 FOXC1 FTL FUCA2 FUNDC1 FXR2 GADD45A GALM GAPDH GATA2 GATAD2B GBF1 GCC1 GCN1 GDF11 GEMIN4 GEMIN5 GFOD2 GGA2 GGPS1 GINM1 GINS2 GLA GLRX2 GNA11 GNAI3 GNPAT GOT1 GPATCH2 GPR157 GPX4 GRIN2D GRK5 GRPEL1 GRWD1 GSPT1 GTF2E2 GTF2H5 GTF3C6 GXYLT1 H1-10 H2AC17 H2AJ H2AX H4C14 H4C3 HACD2 HACD3 HDAC3 HDAC4 HDHD3 HELLS HHEX HIP1 HLA-E HLTF HMGB1 HMGB3 HNRNPA0 HNRNPA1 HNRNPH3 HOXA10 HOXA13 HOXB8 HOXB9 HOXD10 HOXD13 HPRT1 HSBP1 HSD17B10 HSD17B11 HSPA1B HSPB1 ID3 IFNLR1 IK IL13RA1 IMP3 ING1 ING5 INSR IP6K2 IPO7 IPO9 IRAK1BP1 IREB2 IRF2BPL ITPKC JAGN1 JOSD1 JUN KCNMB4 KCTD5 KDM4A KDM4B KIAA1328 KIF11 KIF1C KMT2A KNOP1 KPNA4 KPNA6 KPNB1 LAPTM4B LARP1 LARP4B LIMD1 LMO4 LRRC45 LRRC58 LSM10 LSM11 LSM3 LYAR LYRM7 MAD2L2 MAFG MAGEF1 MAGOH MAGT1 MALSU1 MAPK1 MAPK8IP3 MAPRE1 MARCHF6 MARCKSL1 MAST3 MAT2A MBD6 MCL1 MCTS1 MEA1 MECR MED13L MED28 MED9 MFAP1 MFHAS1 MGST3 MIEF1 MIF MIMS2 MKLN1 MLLT1 MMD MMS22L MNT MOB3A MOSMO MRFAP1 MRFAP1L1 MRGBP MRI1 MRPL14 MRPL15 MRPL17 MRPL20 MRPL24 MRPL28 MRPL37 MRPL40 MRPL48 MRPL51 MRPL57 MRPL58 MRPS10 MRPS14 MRPS15 MRPS18B MRPS30 MRPS31 MRPS5 MRPS9 MRTO4 MSL1 MSRB1 MSX2 MT-ND5 MT-ND6 MTDH MTPN MTR MTREX MTSS2 MUL1 MYL12B MYL6B N4BP1 NAA15 NAA50 NABP2 NANS NAT14 NBPF1 NCAPH2 NDUFA11 NDUFA5 NDUFA6 NDUFA8 NDUFAF2 NEFL NGRN NIPAL3 NKX2-5 NOB1 NOL9 NOM1 NPLOC4 NPM3 NR2F2 NRAS NRDE2 NSUN5 NUCLEOLIN NUDC NUDT19 NUFIP1 NUFIP2 NUP50 NXT1 OGT OPA3 OSBPL11 OTUB2 OTUD7B PAFAH1B2 PAX6 PCBP1 PCNA PCYT1A PDCL3 PDIA4 PDLIM1 PDPK1 PDRG1 PEMT PFDN4 PGAM1 PGRMC1 PHF13 PIAS2 PIGM PINK1 PIP5K1C PITX1 PKD2 PLAGL2 PLEKHF1 PLXNA3 PMAIP1 PNN PNRC2 POLR1A POLR1F POLR1G POP7 PPDPF PPP2CA PPP2R5A PPP2R5C PPP6R2 PRADC1 PRAF2 PRDX6 PRELID3B PRKAA2 PRKAR2B PRPS2 PRR11 PSKH1 PSMA3 PSMB2 PSMD14 PSMD8 PSME1 PTPN1 PTPN4 PURB PWP1 PWWP2A PYCR3 PYGB RAB10 RAB11FIP4 RAB14 RAB18 RAB29 RAB36 RAC1 RASL10B RBFOX2 RBM15B RBM26 RBM27 RBSN RERE RGS16 RHOQ RLF RMND5A RNASEH2C RNF25 RNF26 RNF41 RNF44 RPF1 RPIA RPL13 RPL23A RPL26 RPL26L1 RPL30 RPL35A RPL36 RPL37A RPL38 RPL9 RPP25 RPRD1B RPRML RPS15 RPS15A RPS18 RPS19BP1 RPS24 RPS3 RPS3A RPS4X RPS5 RPS6 RPS7 RRAGA RRM2 RRP7A RSAD1 RUNDC1 RUVBL1 RYBP S100A11 SAMHD1 SCAMP3 SDHAF1 SEC22B SELENOH SELENOT SERTAD1 SERTAD2 SESN2 SETD1A SF3B5 SGTA SH3GLB1 SIK2 SIX1 SKIC3 SLC17A5 SLC18B1 SLC1A5 SLC25A23 SLC25A38 SLC25A6 SLC38A10 SLC7A1 SLIT2 SMARCC1 SMC3 SMIM15 SMYD4 SNAPC1 SNAPIN SNRNP48 SNRPC SNRPD1 SNTB2 SON SOX4 SP2 SPAG7 SPATA2L SPEN SPOUT1 SPRYD4 SQSTM1 SRF SRSF3 SSR3 STAT5B STC2 STK4 STMN3 STRN3 STX7 SUCLG1 SUMF1 SUMO2 SUPT16H SUV39H1 SV2A SVIP SYNCRIP SYP TADA2A TAF13 TAF7 TAGLN2 TBC1D22B TEAD4 TENT5B TERF2 THRAP3 TIAM1 TIGD2 TIMM13 TIMM17A TIMM22 TIMM44 TMED9 TMEM115 TMEM181 TMEM183A TMEM186 TMEM187 TMEM201 TMEM223 TMEM245 TMEM97 TMPO TMSB10 TMTC3 TOB2 TOMM22 TOMM34 TOP2A TOR1AIP2 TPT1 TRIM65 TRIM9 TRMT10C TRUB2 TSPAN6 TSPYL1 TSR1 TUBB4B TUFM TUG1 TUSC2 TXN TXN2 TXNDC12 TXNIP UBAP2L UBE2N UBIAD1 UBL4A UBN2 UCK2 UQCC6 UQCR10 UQCRH URB1 USE1 USP1 UTP11 UTP18 VAPA VAT1 VCP VGLL4 VMA21 VPS18 VPS26B VRK1 WASF2 WDR33 WDR76 WDR83OS WHAMM WIPF2 YBX1 YIF1B YJU2 ZBTB18 ZBTB2 ZBTB33 ZBTB5 ZC3H13 ZC3H3 ZDHHC24 ZDHHC3 ZFP36L2 ZFP41 ZFTA ZKSCAN2 ZMAT2 ZMAT5 ZMYND19 ZNF324 ZNF408 ZNF449 ZNF48 ZNF503 ZNF581 ZNF593 ZNF629 ZNF689 ZNF697 ZNF703 ZNF717 ZNF776 ZNF777 ZNF787 ZNF790 ZRANB1 ZSCAN22 ZSWIM5 ZSWIM6
